Paper: PMC5673892 (part 2 of 2)
Source: Rummagene, which extracts columns of genes from supplementary tables. Genes are given as human symbols even where the study used another organism, and not in the table's order.

Column: 41467_2017_1118_MOESM10_ESM.xlsx-cohort2_deleted-18q21_2
Caption: 1q42. Localized highly recurrent deletions in 9p21.3, 16p13.3, and 18q21.2 loci and amplifications in **7**  Supplementary Data 7
Genes (8): C18orf54 CCDC68 DYNAP POLI RAB27B STARD6 TCF4 TXNL1

Column: 41467_2017_1118_MOESM10_ESM.xlsx-cohort2_deleted-4q34_3
Caption: 1q42. Localized highly recurrent deletions in 9p21.3, 16p13.3, and 18q21.2 loci and amplifications in **7**  Supplementary Data 7
Genes (367): AADAT ABCE1 ABCG2 ABHD18 ABRAXAS1 ACSL1 ADAD1 ADAM29 ADH1A ADH1B ADH1C ADH4 ADH5 ADH6 ADH7 AFF1 AFG2A AGA AIMP1 ALPK1 ANAPC10 ANK2 ANKRD37 ANKRD50 ANTXR2 ANXA10 ANXA3 ANXA5 AP1AR ARFIP1 ARHGAP10 ARHGAP24 ARHGEF38 ARLN ARSJ ASB5 ASIC5 ATOH1 BANK1 BBS12 BBS7 BDH2 BLTP1 BMP2K BMP3 BMPR1B C4orf17 C4orf33 C4orf36 C4orf46 C4orf51 CAMK2D CASP3 CASP6 CBR4 CCDC110 CCNA2 CCSER1 CDKN2AIP CDS1 CENPE CENPU CEP44 CFAP299 CFAP96 CFAP97 CFI CISD2 CLCN3 CLDN22 CLDN24 CLGN CNOT6L COL25A1 COPS4 COQ2 CPE CTSO CXCL13 CXXC4 CYP2U1 CYP4V2 DAPP1 DCHS2 DCLK2 DCTD DDIT4L DDX60 DDX60L DKK2 DMP1 DNAJB14 DSPP DUX4 EDNRA EGF EIF4E ELF2 ELMOD2 ELOVL6 EMCN ENOPH1 ENPEP ENPP6 ETFDH ETNPPL EXOSC9 F11 FABP2 FAM13A FAM149A FAM241A FAT1 FAT4 FBXO8 FBXW7 FGA FGB FGF2 FGF5 FGG FHDC1 FHIP1A FNIP2 FRAS1 FREM3 FRG1 FRG2 FSTL5 GAB1 GALNT7 GALNTL6 GAR1 GASK1B GATB GK2 GK3 GLRA3 GLRB GPM6A GPRIN3 GRIA2 GRID2 GSTCD GUCY1A1 GUCY1B1 GYPA GYPB GYPE H2AZ1 HADH HAND2 HELQ HELT HERC3 HERC5 HERC6 HHIP HMGB2 HNRNPD HNRNPDL HPF1 HPGD HPGDS HPSE HSD17B11 HSD17B13 HSPA4L IBSP IL15 IL2 IL21 ING2 INPP4B INTS12 INTU IRF2 JADE1 KLHL2 KLHL8 KLKB1 LAMTOR3 LARP1B LARP7 LEF1 LIN54 LRAT LRBA LRIT3 LRP2BP LSM6 MAB21L2 MAD2L1 MAML3 MANBA MAP9 MAPK10 MCUB MEPE METAP1 METTL14 MFAP3L MFSD8 MGARP MGST2 MMAA MMRN1 MND1 MRPL1 MRPS18C MSMO1 MTNR1A MTTP MYOZ2 NAA11 NAA15 NAF1 NAP1L5 NDNF NDST3 NDST4 NDUFC1 NEIL3 NEK1 NEUROG2 NFKB1 NKX6-1 NOAZFP NOCT NPNT NPY1R NPY2R NPY5R NR3C2 NUDT6 NUDT9 OSTC OTUD4 PABPC4L PALLD PAPSS1 PAQR3 PCDH10 PCDH18 PDE5A PDGFC PDHA2 PDLIM3 PDLIM5 PGRMC2 PIGY PITX2 PKD2 PLA2G12A PLAC8 PLK4 PLRG1 POU4F2 PPA2 PPID PPM1K PPP3CA PRDM5 PRDM8 PRIMPOL PRKG2 PRMT9 PRSS12 PRSS48 PTPN13 QRFPR RAB33B RAP1GDS1 RAPGEF2 RASGEF1B RBM46 RNF150 RNF175 RPL34 RPS3A RRH RWDD4 RXFP1 SAP30 SCD5 SCLT1 SCOC SCRG1 SEC24B SEC24D SEC31A SETD7 SFRP2 SGMS2 SH3D19 SH3RF1 SLC10A6 SLC10A7 SLC25A31 SLC25A4 SLC39A8 SLC7A11 SLC9B1 SLC9B2 SMAD1 SMARCA5 SMARCAD1 SMIM43 SNCA SNX25 SORBS2 SPARCL1 SPATA4 SPCS3 SPMIP2 SPOCK3 SPP1 SPRY1 STOX2 STPG2 SYNPO2 TACR3 TBC1D9 TBCK TDO2 TET2 THAP9 TIFA TIGD2 TIGD4 TKTL2 TLL1 TLR2 TLR3 TMA16 TMEM131L TMEM144 TMEM150C TMEM154 TMEM184C TMEM192 TNIP3 TRAM1L1 TRAPPC11 TRIM2 TRIM60 TRIM61 TRIML1 TRIML2 TRMT10A TRPC3 TSPAN5 TTC29 UBE2D3 UCP1 UFSP2 UGT8 UNC5C USP38 USP53 VEGFC WDFY3 WDR17 WWC2 ZFP42 ZGRF1 ZNF827

Column: 41467_2017_1118_MOESM10_ESM.xlsx-cohort2_deleted-1p36_32
Caption: 1q42. Localized highly recurrent deletions in 9p21.3, 16p13.3, and 18q21.2 loci and amplifications in **7**  Supplementary Data 7
Genes (893): AADACL3 AADACL4 ABCA4 ABCD3 ACADM ACAP3 ACOT11 ACOT7 ACTL8 ACTRT2 ADGRB2 ADGRL2 ADGRL4 ADPRS AGBL4 AGL AGMAT AGO1 AGO3 AGO4 AGRN AGTRAP AHDC1 AIRIM AJAP1 AK2 AK4 AK5 AKIRIN1 AKR1A1 AKR7A2 AKR7A3 AKR7L ALDH4A1 ALG14 ALG6 ALPL AMY1A AMY1B AMY1C AMY2A AMY2B ANGPTL3 ANGPTL7 ANKRD13C ANKRD65 ARHGAP29 ARHGEF10L ARHGEF16 ARHGEF19 ARID1A ARMH1 ARTN ASAP3 ASB17 ATAD3A ATAD3B ATAD3C ATG4C ATP13A2 ATP5IF1 ATP6V0B ATPAF1 AUNIP AURKAIP1 B3GALT6 B4GALT2 BARHL2 BCAR3 BCL10 BEND5 BEST4 BMP8A BMP8B BRDT BSDC1 BSND BTBD19 BTBD8 BTF3L4 C1QA C1QB C1QC C1QTNF12 C1orf122 C1orf141 C1orf146 C1orf159 C1orf174 C1orf185 C1orf210 C1orf216 C1orf50 C1orf52 C1orf87 C1orf94 C8A C8B CA6 CACHD1 CALML6 CAMK2N1 CAMTA1 CAP1 CAPZB CASP9 CASZ1 CATSPER4 CC2D1B CCDC163 CCDC17 CCDC18 CCDC24 CCDC27 CCDC28B CCDC30 CCN1 CCNL2 CD164L2 CD52 CDA CDC14A CDC20 CDC42 CDC7 CDCA8 CDCP2 CDK11A CDK11B CDKN2C CELA2A CELA2B CELA3A CELA3B CENPS-CORT CEP104 CEP85 CFAP107 CFAP144 CFAP57 CFAP74 CHD5 CIMAP2 CIROZ CITED4 CLCA1 CLCA2 CLCA4 CLCN6 CLCNKA CLCNKB CLDN19 CLIC4 CLSPN CLSTN1 CMPK1 CNKSR1 CNN3 CNR2 COA7 COL11A1 COL16A1 COL24A1 COL8A2 COL9A2 CORT CPLANE2 CPT2 CPTP CROCC CRYBG2 CRYZ CSF3R CSMD2 CTBS CTH CTNNBIP1 CTPS1 CTRC CYB5R5 CYP2J2 CYP4A11 CYP4A22 CYP4B1 CYP4X1 CYP4Z1 CZIB DAB1 DBT DCDC2B DDAH1 DDI2 DDOST DEPDC1 DFFA DFFB DHCR24 DHDDS DHRS3 DIO1 DIPK1A DIRAS3 DISP3 DLGAP3 DMAP1 DMBX1 DMRTA2 DMRTB1 DNAI3 DNAI4 DNAJB4 DNAJC11 DNAJC16 DNAJC6 DNAJC8 DNALI1 DNASE2B DNTTIP2 DOCK7 DPH2 DPH5 DPYD DR1 DRAXIN DVL1 DYNLT4 DYNLT5 E2F2 EBNA1BP2 ECE1 ECHDC2 EDN2 EFCAB14 EFCAB7 EFHD2 EIF2B3 EIF3I EIF4G3 ELAVL4 ELOA ELOVL1 EMC1 ENO1 EPB41 EPHA10 EPHA2 EPHA8 EPHB2 EPHX4 EPS15 ERI3 ERICH3 ERMAP ERRFI1 ESPN EVA1B EVI5 EXO5 EXOSC10 EXTL1 EXTL2 EYA3 F3 FAAH FAAP20 FABP3 FAF1 FAM110D FAM131C FAM151A FAM167B FAM43B FAM76A FBLIM1 FBXO2 FBXO42 FBXO44 FBXO6 FCN3 FGGY FGR FHAD1 FHL3 FNBP1L FNDC10 FNDC5 FOXD2 FOXD3 FOXE3 FOXJ3 FPGT FPGT-TNNI3K FRRS1 FUBP1 FUCA1 FYB2 GABRD GADD45A GALE GBP1 GBP2 GBP3 GBP4 GBP5 GBP6 GBP7 GCLM GFI1 GIPC2 GJA4 GJA9 GJB3 GJB4 GJB5 GLIS1 GLMN GMEB1 GNB1 GNG12 GNG5 GNL2 GPATCH3 GPBP1L1 GPN2 GPR153 GPR157 GPR3 GPR88 GPX7 GRHL3 GRIK3 GTF2B GUCA2A GUCA2B H6PD HCRTR1 HDAC1 HECTD3 HES2 HES3 HES4 HES5 HEYL HFM1 HIVEP3 HMGB4 HMGCL HMGN2 HNRNPCL1 HNRNPR HOOK1 HP1BP3 HPCA HPCAL4 HPDL HS2ST1 HSPB7 HSPG2 HTR1D HTR6 HYI ICMT ID3 IFFO2 IFI44 IFI44L IFI6 IFNLR1 IFT25 IGSF21 IL12RB2 IL22RA1 IL23R INPP5B INSL5 INTS11 IPO13 IQCC ISG15 ITGB3BP JAK1 JUN KANK4 KAZN KCNAB2 KCNQ4 KDF1 KDM1A KDM4A KHDRBS1 KIAA0319L KIAA2013 KIF17 KIF1B KIF2C KLF17 KLHDC7A KLHL17 KLHL21 KLHL27 KNCN KPNA6 KTI12 KYAT3 L1TD1 LAPTM5 LCK LDLRAD1 LDLRAD2 LDLRAP1 LEPR LEPROT LHX8 LIN28A LMO4 LPAR3 LRP8 LRRC38 LRRC39 LRRC40 LRRC41 LRRC42 LRRC47 LRRC7 LRRC8B LRRC8C LRRC8D LRRIQ3 LSM10 LURAP1 LUZP1 LYPLA2 LZIC MACF1 MACO1 MAD2L2 MAGOH MAN1C1 MANEAL MAP3K6 MAP7D1 MARCKSL1 MASP2 MAST2 MATN1 MCOLN2 MCOLN3 MEAF6 MECR MED18 MED8 MEGF6 MFAP2 MFN2 MFSD2A MIB2 MICOS10 MICOS10-NBL1 MIER1 MIGA1 MIIP MKNK1 MMACHC MMEL1 MMP23B MNMIP1 MOB3C MORN1 MPL MROH7 MRPL20 MRPL37 MRPS15 MRTO4 MSH4 MTF1 MTF2 MTFR1L MTHFR MTOR MUL1 MUTYH MXRA8 MYCBP MYCL MYOM3 MYSM1 NADK NASP NBL1 NBPF1 NBPF3 NBPF4 NBPF6 NCDN NCMAP NDC1 NDUFS5 NECAP2 NEGR1 NEXN NFIA NFYC NHSL3 NIPAL3 NKAIN1 NMNAT1 NOC2L NOL9 NPHP4 NPPA NPPB NR0B2 NRDC NSUN4 NT5C1A NTNG1 NUDC ODF2L OLFM3 OMA1 OPRD1 OR4F16 OR4F29 OR4F3 OR4F5 ORC1 OSBPL9 OSCP1 OTUD3 OXCT2 P3H1 PABPC4 PADI1 PADI2 PADI3 PADI4 PADI6 PAFAH2 PALMD PANK4 PAQR7 PARK7 PARS2 PATJ PAX7 PCSK9 PDE4B PDIK1L PDPN PDZK1IP1 PEF1 PER3 PERM1 PEX10 PEX14 PGD PGM1 PHACTR4 PHC2 PHF13 PIGK PIGV PIK3CD PIK3R3 PINK1 PITHD1 PKN2 PLA2G2A PLA2G2C PLA2G2D PLA2G2E PLA2G2F PLA2G5 PLCH2 PLEKHG5 PLEKHM2 PLEKHN1 PLK3 PLOD1 PLPP3 PLPPR4 PLPPR5 PNRC2 PODN POMGNT1 POU3F1 PPCS PPIE PPIH PPP1R8 PPT1 PRAMEF1 PRAMEF10 PRAMEF11 PRAMEF12 PRAMEF13 PRAMEF14 PRAMEF15 PRAMEF17 PRAMEF18 PRAMEF19 PRAMEF2 PRAMEF20 PRAMEF22 PRAMEF4 PRAMEF5 PRAMEF6 PRAMEF7 PRAMEF8 PRAMEF9 PRDM16 PRDM2 PRDX1 PRKAA2 PRKACB PRKCZ PRMT6 PRPF38A PRXL2B PSMB2 PTAFR PTBP2 PTCH2 PTGER3 PTGFR PTP4A2 PTPRF PTPRU PUM1 PUSL1 RAB3B RAB42 RABGGTB RAD54L RAP1GAP RAVER2 RBBP4 RBMXL1 RBP7 RCAN3 RCC1 RCC2 RER1 RERE RHBDL2 RHCE RHD RIMKLA RIMS3 RLF RNF11 RNF186 RNF19B RNF207 RNF220 RNF223 RNPC3 ROR1 RPA2 RPAP2 RPE65 RPF1 RPL11 RPL22 RPL5 RPS6KA1 RPS8 RRAGC RSPO1 RSRP1 RTCA RUNX3 RWDD3 S100PBP S1PR1 SAMD11 SAMD13 SASS6 SCMH1 SCNN1D SCP2 SDC3 SDF4 SDHB SELENON SERBP1 SERINC2 SESN2 SF3A3 SFN SFPQ SGIP1 SH2D5 SH3BGRL3 SH3GLB1 SHISAL2A SKI SLC1A7 SLC25A24 SLC25A33 SLC25A34 SLC2A1 SLC2A5 SLC2A7 SLC30A2 SLC30A7 SLC35A3 SLC35D1 SLC35E2B SLC44A3 SLC44A5 SLC45A1 SLC5A9 SLC66A1 SLC6A9 SLC71A1 SLC9A1 SLFNL1 SMAP2 SMIM12 SMPDL3B SNIP1 SNRNP40 SNX7 SPATA21 SPATA6 SPEN SPOCD1 SPSB1 SRARP SRM SRRM1 SRSF10 SRSF11 SRSF4 SSBP3 SSU72 SSX2IP ST3GAL3 ST6GALNAC3 ST6GALNAC5 STIL STK40 STMN1 STPG1 STX12 SVBP SYDE2 SYF2 SYNC SYTL1 SZRD1 SZT2 TACSTD2 TAF12 TAL1 TARDBP TAS1R1 TAS1R2 TAS1R3 TCEA3 TCEANC2 TEKT2 TENT5B TESK2 TEX38 TFAP2E TGFBR3 THAP3 THEMIS2 THRAP3 TIE1 TINAGL1 TLCD4 TLCD4-RWDD3 TM2D1 TMCO2 TMCO4 TMED5 TMEM125 TMEM200B TMEM201 TMEM222 TMEM234 TMEM240 TMEM278 TMEM35B TMEM39B TMEM50A TMEM51 TMEM52 TMEM53 TMEM54 TMEM59 TMEM61 TMEM69 TMEM82 TNFRSF14 TNFRSF18 TNFRSF1B TNFRSF25 TNFRSF4 TNFRSF8 TNFRSF9 TNNI3K TOE1 TP73 TPRG1L TRAPPC3 TRIM62 TRIM63 TRIT1 TRMT13 TRNAU1AP TRNP1 TSLIG1 TSPAN1 TSSK3 TTC22 TTC34 TTC39A TTC4 TTLL10 TTLL7 TUT4 TXLNA TXNDC12 TYW3 UBE2J2 UBE2U UBE4B UBIAD1 UBR4 UBXN10 UBXN11 UQCRH UQCRHL UROD USP1 USP24 USP33 USP48 UTP11 UTS2 VAMP3 VAV3 VCAM1 VPS13D VWA1 VWA5B1 WASF2 WDTC1 WLS WNT4 WRAP73 XKR8 YARS1 YBX1 YIPF1 YRDC YTHDF2 ZBTB17 ZBTB40 ZBTB48 ZBTB8A ZBTB8B ZC3H12A ZCCHC17 ZDHHC18 ZFP69 ZFP69B ZFYVE9 ZMPSTE24 ZMYM1 ZMYM4 ZMYM6 ZMYND12 ZNF326 ZNF362 ZNF436 ZNF593 ZNF644 ZNF683 ZNF684 ZNF691 ZNHIT6 ZRANB2 ZSCAN20 ZSWIM5 ZYG11A ZYG11B ZZZ3

Column: 41467_2017_1118_MOESM10_ESM.xlsx-cohort2_deleted-15q15_3
Caption: 1q42. Localized highly recurrent deletions in 9p21.3, 16p13.3, and 18q21.2 loci and amplifications in **7**  Supplementary Data 7
Genes (288): ACTC1 ADAM10 AFG2B ALDH1A2 ANKDD1A ANKRD63 ANXA2 AP4E1 APBA2 APH1B AQP9 AQR ARHGAP11A ARHGAP11B ARPP19 ATOSA ATP10A ATP8B4 AVEN B2M BAHD1 BCL2L10 BLOC1S6 BMF BNIP2 BUB1B C15orf62 C2CD4A C2CD4B CA12 CAPN3 CATSPER2 CCDC32 CCDC9B CCNB2 CCNDBP1 CCPG1 CDAN1 CDIN1 CEP152 CGNL1 CHAC1 CHRFAM7A CHRM5 CHRNA7 CHST14 CIAO2A CILP CKMT1A CKMT1B CLPX COPS2 COXFA4L3 CSNK1G1 CTDSPL2 CTXN2 CYP19A1 DAPK2 DENND4A DISP2 DLL4 DMXL2 DNAAF4 DNAJC17 DPH6 DPP8 DTWD1 DUOX1 DUOX2 DUOXA1 DUOXA2 DUT EHD4 EID1 EIF2AK4 EIF3J ELL3 EMC4 EMC7 ENTREP2 EPB42 EXD1 FAM227B FAM81A FAN1 FBN1 FBXL22 FGF7 FMN1 FOXB1 FRMD5 FSIP1 GABPB1 GABRA5 GABRB3 GABRG3 GALK2 GANC GATM GCHFR GCNT3 GCOM1 GJD2 GLDN GNB5 GOLGA8A GOLGA8B GOLGA8F GOLGA8G GOLM2 GPR176 GREM1 GTF2A2 HACD3 HAUS2 HDC HERC1 HERC2 HYPK ICE2 IGDCC3 IGDCC4 INO80 INTS14 ITPKA IVD JMJD7 JMJD7-PLA2G4B KATNBL1 KBTBD13 KLF13 KNL1 KNSTRN LACTB LCMT2 LDHAL6B LEO1 LIPC LPCAT4 LRRC57 LTK LYSMD2 MAGEL2 MAP1A MAPDA MAPK6 MAPKBP1 MEGF11 MEIS2 MFAP1 MGA MINDY2 MNS1 MTFMT MTMR10 MYEF2 MYO1E MYO5A MYO5C MYZAP NDN NDUFAF1 NEDD4 NOP10 NPAP1 NSMCE3 NUSAP1 NUTM1 OAZ2 OCA2 OIP5 ONECUT1 OTUD7A PAK6 PARP16 PATL2 PCLAF PDCD7 PDIA3 PGBD4 PHGR1 PIF1 PIGB PLA2G4B PLA2G4D PLA2G4E PLA2G4F PLCB2 PLEKHO2 POLR2M PPIB PPIP5K1 PPP1R14D PRTG PYGO1 RAB11A RAB27A RAB8B RAD51 RASGRP1 RASL12 RBPMS2 RFX7 RHOV RMDN3 RNF111 RORA RPAP1 RPS27L RPUSD2 RSL24D1 RTF1 RYR3 SCG3 SCG5 SECISBP2L SEMA6D SERF2 SERINC4 SHC4 SHF SLC12A1 SLC12A6 SLC24A1 SLC24A5 SLC27A2 SLC28A2 SLC30A4 SLC51B SLTM SNAP23 SNRPN SNURF SNX1 SNX22 SORD SPG11 SPG21 SPINT1 SPPL2A SPRED1 SPTBN5 SQOR SRP14 STARD9 STRC TCF12 TERB2 TEX9 TGM5 TGM7 THBS1 TIPE3 TJP1 TLN2 TMCO5A TMEM62 TMEM87A TMOD2 TMOD3 TP53BP1 TPM1 TRIM69 TRIP4 TRPM1 TRPM7 TSLIG3B TTBK2 TUBGCP4 TYRO3 UBAP1L UBE3A UBR1 UNC13C USP3 USP50 USP8 VPS13C VPS18 VPS39 WDR72 WDR76 ZFYVE19 ZNF106 ZNF280D ZNF609 ZNF770 ZSCAN29

Column: 41467_2017_1118_MOESM12_ESM.xlsx-integrated_list_20160404-Unnamed_0
Caption: Vogelstein et al.;26 epigenetic regulators from Plass et al.25. Using this approach, we discovered 2**9**  Supplementary Data 9
Genes (1432): AADACL3 AADACL4 AADAT ABCA10 ABCA4 ABCD3 ABHD18 ACADM ACAP3 ACOT11 ACOT7 ACSL1 ACTL8 ACTN2 ACTRT2 ADAD1 ADAM29 ADCY4 ADGRB2 ADGRL2 ADGRL4 ADH1A ADH1B ADH1C ADH4 ADH5 ADH6 ADH7 ADPRS AFG2A AGA AGBL4 AGL AGMAT AGO1 AGO3 AGO4 AGRN AGTRAP AHDC1 AIMP1 AIRIM AJAP1 AK2 AK4 AK5 AKAP12 AKIRIN1 AKR1A1 AKR7A2 AKR7A3 AKR7L ALDH4A1 ALG14 ALG6 ALPK1 ALPL ALX3 AMY1A AMY1B AMY1C AMY2A AMY2B ANGPTL3 ANGPTL7 ANK2 ANKRD13C ANKRD37 ANKRD50 ANKRD60 ANKRD65 ANXA10 ANXA5 AP1AR APC APCDD1L ARHGAP29 ARHGDIG ARHGEF10L ARHGEF16 ARHGEF19 ARHGEF38 ARID1A ARID4B ARL5C ARLN ARMH1 ARSJ ARTN ASAP3 ASB17 ASB5 ASCL2 ATAD3A ATAD3B ATAD3C ATG4C ATOH1 ATP13A2 ATP5IF1 ATP6V0B ATPAF1 AUNIP AURKAIP1 B3GALNT2 B3GALT4 B3GALT6 B4GALT2 BAIAP2L2 BANK1 BARHL2 BBS12 BBS7 BCAR3 BCL10 BDH2 BEND5 BEST4 BHLHA9 BHMT2 BLTP1 BMP8A BMP8B BMPR1B BNC1 BRDT BSDC1 BSND BTBD19 BTBD8 BTF3L4 C14orf39 C19orf33 C1QA C1QB C1QC C1QTNF12 C1orf122 C1orf141 C1orf146 C1orf159 C1orf174 C1orf185 C1orf210 C1orf216 C1orf50 C1orf52 C1orf87 C1orf94 C4orf17 C4orf33 C4orf46 C8A C8B CA6 CACHD1 CALML6 CAMK2D CAMK2N1 CAMK4 CAMTA1 CAP1 CAPZB CASP3 CASP6 CASP9 CASZ1 CATSPER4 CBLN1 CBLN4 CBR4 CC2D1B CCDC110 CCDC163 CCDC17 CCDC18 CCDC181 CCDC24 CCDC27 CCDC28B CCDC30 CCDC81 CCN1 CCNA2 CCNL2 CD164L2 CD1C CD1E CD40 CD52 CD8B CDA CDC14A CDC20 CDC42 CDC7 CDCA8 CDCP2 CDK11A CDK11B CDKN2A CDKN2AIP CDKN2B CDKN2C CDO1 CELA2A CELA2B CELA3A CELA3B CENPE CENPS-CORT CENPU CEP104 CEP44 CEP85 CFAP100 CFAP107 CFAP144 CFAP57 CFAP74 CFAP96 CFAP97 CFI CHD5 CHRNA6 CIMAP2 CIRBP CIROZ CISD2 CITED4 CLCA1 CLCA2 CLCA4 CLCN3 CLCN6 CLCNKA CLCNKB CLDN19 CLDN22 CLDN24 CLEC14A CLEC2L CLIC4 CLSPN CLSTN1 CMPK1 CMTM3 CNKSR1 CNN3 CNR2 COA6 COA7 COL11A1 COL16A1 COL24A1 COL25A1 COL5A2 COL8A2 COL9A2 CORT CPE CPLANE2 CPT2 CPTP CROCC CRYBG2 CRYZ CSF3R CSMD1 CSMD2 CSNK2A3 CTBS CTH CTNNBIP1 CTPS1 CTRC CWH43 CXXC4 CYB5R5 CYP2J2 CYP2U1 CYP4A11 CYP4A22 CYP4B1 CYP4V2 CYP4X1 CYP4Z1 CZIB DAB1 DAPP1 DBT DBX1 DCDC2B DCTD DDAH1 DDI2 DDIT4L DDOST DDX60 DDX60L DEFB118 DEFB119 DEPDC1 DFFA DFFB DHCR24 DHDDS DHRS3 DIO1 DIPK1A DIRAS3 DISP3 DKK2 DLEU7 DLGAP3 DLX6 DMAP1 DMBX1 DMRTA1 DMRTA2 DMRTB1 DNAH8 DNAI3 DNAI4 DNAJB14 DNAJB4 DNAJC11 DNAJC16 DNAJC6 DNAJC8 DNALI1 DNASE2B DNTTIP2 DOCK7 DPH2 DPH5 DPP6 DPYD DR1 DRAXIN DRD5 DRGX DVL1 DYNLT4 DYNLT5 E2F2 EBNA1BP2 ECE1 ECHDC2 EDARADD EDN2 EFCAB14 EFCAB7 EFHD2 EGF EIF2B3 EIF3I EIF4E EIF4G3 ELAVL2 ELAVL4 ELOA ELOVL1 ELOVL6 EMC1 EMCN EN1 ENO1 ENPEP ENPP6 EOMES EPB41 EPB41L4A EPHA10 EPHA2 EPHA8 EPHB2 EPHX3 EPHX4 EPS15 ERI3 ERICH3 ERMAP ERN2 ERO1B ERRFI1 ESPN ETFDH ETNPPL EVA1B EVI5 EVX1 EXO5 EXOSC10 EXOSC9 EXTL1 EXTL2 EYA3 F11 F2 F3 FAAH FAAP100 FAAP20 FABP2 FABP3 FAF1 FAM110D FAM131C FAM149A FAM151A FAM167B FAM234A FAM241A FAM43B FAM76A FAT1 FAT4 FBLIM1 FBXO2 FBXO39 FBXO42 FBXO44 FBXO6 FBXO8 FCN3 FERD3L FEZF1 FEZF2 FGF2 FGGY FGR FHAD1 FHL3 FNBP1L FNDC10 FNDC5 FNIP2 FOXD1 FOXD2 FOXD3 FOXD4 FOXD4L1 FOXD4L3 FOXD4L5 FOXE1 FOXE3 FOXG1 FOXI2 FOXJ3 FPGT FPGT-TNNI3K FPR3 FRRS1 FRY FSTL5 FUBP1 FUCA1 FYB2 GABRD GADD45A GALE GALNT7 GALNTL6 GAR1 GASK1B GBP1 GBP2 GBP3 GBP4 GBP5 GBP6 GBP7 GCLM GCM2 GDF3 GDF7 GFI1 GGPS1 GHSR GIPC2 GJA4 GJA9 GJB3 GJB4 GJB5 GK3 GLIS1 GLMN GLRA3 GLRB GLT1D1 GMEB1 GNB1 GNG12 GNG4 GNG5 GNL2 GPATCH3 GPBP1L1 GPM6A GPN2 GPR137B GPR153 GPR157 GPR25 GPR26 GPR3 GPR88 GPX7 GRHL3 GRIA2 GRID2 GRIK3 GSTCD GTF2B GUCA2A GUCA2B GYPC H1-5 H2AZ1 H2BC9 H3-7 H3C11 H3C7 H3C8 H4C13 H4C6 H6PD HADH HAND2 HCRTR1 HDAC1 HEATR1 HECTD3 HELT HES2 HES3 HES4 HES5 HEYL HFM1 HIVEP3 HMGB2 HMGB4 HMGCL HMGN2 HNRNPCL1 HNRNPR HOATZ HOOK1 HOXA10 HOXA11 HOXA2 HOXA3 HOXA4 HOXA5 HOXA7 HOXA9 HOXD10 HOXD11 HOXD12 HOXD3 HOXD4 HOXD8 HOXD9 HP1BP3 HPCA HPCAL4 HPDL HPF1 HPGD HPGDS HS2ST1 HSPA4L HSPB7 HSPG2 HTR1D HTR6 HYI ICMT ID3 IFFO2 IFI44 IFI44L IFI6 IFNA1 IFNA13 IFNA2 IFNA6 IFNA8 IFNE IFNLR1 IFT25 IFT38 IGSF21 IKZF1 IL12RB2 IL2 IL21 IL22RA1 IL23R ING2 INPP5B INSL5 INTS11 INTS12 INTU IPO13 IQCC IRF2 IRF2BP2 IRX1 IRX4 ISG15 ISL2 ITGB3BP JADE1 JAK1 JUN KANK4 KAZN KBTBD12 KCNA5 KCNAB2 KCNQ4 KDF1 KDM1A KDM4A KHDRBS1 KIAA0319L KIAA2013 KIF17 KIF1B KIF2C KIR2DS4 KLF17 KLHDC7A KLHL17 KLHL2 KLHL21 KLHL27 KLKB1 KNCN KPNA6 KRTAP24-1 KRTAP25-1 KTI12 KYAT3 L1TD1 LAMB3 LAMTOR3 LAPTM5 LARP1B LARP7 LCK LDLRAD1 LDLRAD2 LDLRAP1 LEF1 LEP LEPR LEPROT LGALS3BP LGALS8 LHX5 LHX8 LIN28A LMO4 LNX1 LPAR3 LRIT3 LRP2BP LRP8 LRRC38 LRRC39 LRRC4 LRRC40 LRRC41 LRRC42 LRRC47 LRRC7 LRRC8B LRRC8C LRRC8D LRRIQ3 LSM10 LURAP1 LUZP1 LYPLA2 LYST LZIC LZTFL1 MACF1 MACO1 MAD2L1 MAD2L2 MADD MAGOH MAN1C1 MANBA MANEAL MAP3K6 MAP7D1 MARCKSL1 MARVELD1 MASP2 MAST2 MATN1 MCOLN2 MCOLN3 MCPH1 MCUB MEAF6 MECR MED18 MED8 MEGF6 MEI1 METAP1 METTL14 MFAP2 MFAP3L MFN2 MFSD2A MFSD8 MIB2 MICOS10 MICOS10-NBL1 MIER1 MIGA1 MIIP MKNK1 MMACHC MMEL1 MMP23B MNMIP1 MOB3C MORN1 MOS MPL MROH7 MRPL20 MRPL37 MRPS15 MRTO4 MSH4 MSMO1 MSX1 MTAP MTF1 MTF2 MTFR1L MTHFR MTNR1A MTOR MTR MTTP MUL1 MUTYH MXRA8 MYCBP MYCL MYH4 MYOM3 MYOZ2 MYSM1 NADK NAF1 NASP NBL1 NBPF1 NBPF3 NBPF4 NBPF6 NCCRP1 NCDN NCMAP NDC1 NDNF NDST3 NDST4 NDUFS5 NECAP2 NEGR1 NEIL3 NEK1 NETO1 NEUROG2 NEXN NFIA NFKB1 NFYC NHSL3 NID1 NIPAL3 NKAIN1 NKAPL NKX1-1 NKX2-4 NKX2-6 NKX6-2 NMNAT1 NOC2L NOL9 NPBWR1 NPHP4 NPLOC4 NPNT NPPA NPPB NPTX2 NPY1R NPY5R NR0B2 NRDC NREP NSUN4 NT5C1A NTNG1 NUDC NUDT6 NUPR1 ODF2L OLFM3 OMA1 OPRD1 OR1I1 OR4C16 OR4F16 OR4F29 OR4F3 OR4F5 OR5AC2 OR5AP2 OR5H6 OR5L2 OR5T1 OR8J1 ORC1 OSBPL9 OSCP1 OSTC OTP OTUD3 OTX2 OXCT2 P3H1 PABPC4 PABPC4L PADI1 PADI2 PADI3 PADI4 PADI6 PAEP PAFAH2 PALLD PALMD PANK4 PAPOLB PAPSS1 PAQR7 PARK7 PARS2 PATJ PAX3 PAX7 PAX9 PCDH10 PCDH18 PCDH8 PCDHA10 PCDHA13 PCDHA3 PCDHA6 PCDHA7 PCDHA8 PCDHB10 PCDHB12 PCDHB13 PCDHB15 PCDHB16 PCDHB8 PCDHGA1 PCDHGA10 PCDHGA11 PCDHGA12 PCDHGA2 PCDHGA3 PCDHGA4 PCDHGA5 PCDHGA6 PCDHGA7 PCDHGA8 PCDHGA9 PCDHGB1 PCDHGB2 PCDHGB3 PCDHGB4 PCDHGB6 PCDHGB7 PCDHGC4 PCSK9 PDE4B PDE5A PDGFC PDHA2 PDIA2 PDIK1L PDLIM3 PDLIM5 PDPN PDZK1IP1 PEF1 PENK PER3 PERM1 PEX10 PEX14 PFN3 PGD PGM1 PGRMC2 PHACTR4 PHC2 PHF13 PIAS2 PIGK PIGV PIK3CD PIK3R3 PINK1 PITHD1 PITX1 PITX2 PKDREJ PKN2 PLA2G12A PLA2G2A PLA2G2C PLA2G2D PLA2G2E PLA2G2F PLA2G5 PLCH2 PLEKHG5 PLEKHM2 PLEKHN1 PLK3 PLK4 PLOD1 PLPP3 PLPPR4 PLPPR5 PLXDC1 PNLIPRP2 PNRC2 PODN POMGNT1 POU3F1 POU3F3 POU4F1 POU4F2 PPA2 PPCS PPIAL4D PPID PPIE PPIH PPIL2 PPP1R8 PPP3CA PPT1 PRAC1 PRAC2 PRAME PRAMEF1 PRAMEF10 PRAMEF11 PRAMEF12 PRAMEF13 PRAMEF14 PRAMEF15 PRAMEF17 PRAMEF18 PRAMEF19 PRAMEF2 PRAMEF20 PRAMEF22 PRAMEF4 PRAMEF5 PRAMEF6 PRAMEF7 PRAMEF8 PRAMEF9 PRDM13 PRDM14 PRDM16 PRDM2 PRDM5 PRDX1 PRIMPOL PRKAA2 PRKACB PRKCB PRKCZ PRMT6 PRPF38A PRSS12 PRXL2B PSG5 PSMB2 PTAFR PTBP2 PTCH2 PTGER3 PTGFR PTP4A2 PTPRF PTPRU PUM1 PUSL1 QRFPR RAB3B RAB42 RABGGTB RAD54L RAP1GAP RAP1GDS1 RAPGEF2 RASGRF2 RAVER2 RBBP4 RBM34 RBMXL1 RBP7 RCAN3 RCC1 RCC2 REG3G RER1 RERE RGS11 RHBDL2 RHCE RHD RHOB RHOH RIMKLA RIMS3 RLF RNF11 RNF186 RNF19B RNF207 RNF220 RNF223 RNPC3 RNPEPL1 ROR1 RPA2 RPAP2 RPE65 RPF1 RPL11 RPL22 RPL34 RPL5 RPS6KA1 RPS8 RRAGC RRH RSPO1 RSRP1 RTCA RUNX3 RWDD3 RWDD4 RXFP1 RYR2 S100A8 S100PBP S1PR1 SALL3 SAMD11 SAMD13 SAP30 SASS6 SATB2 SCLT1 SCMH1 SCNN1D SCP2 SCRG1 SDC3 SDF4 SDHB SEC24B SEC24D SELENON SERBP1 SERINC2 SESN2 SF3A3 SFN SFPQ SFRP1 SGIP1 SGMS2 SH2D5 SH3BGRL3 SH3GLB1 SH3RF1 SHISAL2A SHOX2 SIGLEC7 SIX3 SIX6 SKI SKOR1 SKOR2 SLC13A5 SLC15A2 SLC18A3 SLC1A7 SLC25A24 SLC25A31 SLC25A33 SLC25A34 SLC25A4 SLC2A1 SLC2A5 SLC2A7 SLC30A2 SLC30A7 SLC32A1 SLC35A3 SLC35D1 SLC35E2B SLC35F3 SLC39A8 SLC43A3 SLC44A3 SLC44A5 SLC45A1 SLC4A10 SLC5A10 SLC5A9 SLC66A1 SLC6A3 SLC6A9 SLC71A1 SLC7A11 SLC9A1 SLC9B1 SLC9B2 SLFNL1 SLX4IP SMAP2 SMARCAD1 SMIM12 SMIM43 SMPDL3B SNIP1 SNRNP40 SNRPF SNX25 SNX7 SORBS2 SOX1 SOX14 SOX17 SOX2 SP9 SPAG6 SPARC SPATA21 SPATA4 SPATA6 SPCS3 SPEN SPMIP2 SPMIP7 SPOCD1 SPOCK3 SPRY1 SPSB1 SRARP SRM SRRM1 SRSF10 SRSF11 SRSF4 SSBP3 SST SSTR4 SSU72 SSX2IP ST3GAL3 ST6GALNAC3 ST6GALNAC5 STARD4 STIL STK40 STMN1 STOX2 STPG1 STPG2 STX12 SV2C SVBP SYDE2 SYF2 SYNC SYNPO2 SYTL1 SZRD1 SZT2 TACR3 TACSTD2 TAF12 TAL1 TARBP1 TARDBP TAS1R1 TAS1R2 TAS1R3 TBCE TBCK TBX15 TBX18 TBX20 TBX4 TBX5 TBXT TCAP TCEA3 TCEANC2 TCF15 TCF21 TCF24 TEK TEKT2 TENT5B TESK2 TET2 TEX38 TFAP2B TFAP2E TGFBR3 THAP3 THEMIS2 THRAP3 TIE1 TIFA TINAGL1 TKTL2 TLCD4 TLCD4-RWDD3 TLL1 TLR3 TLX1 TLX3 TM2D1 TM4SF1 TMA16 TMCO2 TMCO4 TMED5 TMEM125 TMEM132D TMEM144 TMEM192 TMEM200B TMEM201 TMEM222 TMEM234 TMEM240 TMEM278 TMEM35B TMEM39B TMEM50A TMEM51 TMEM52 TMEM53 TMEM54 TMEM59 TMEM61 TMEM69 TMEM82 TNFRSF14 TNFRSF18 TNFRSF1B TNFRSF25 TNFRSF4 TNFRSF8 TNFRSF9 TNFSF4 TNIP3 TNNI3K TOE1 TOMM20 TP73 TPRG1L TRAM1L1 TRAPPC11 TRAPPC3 TRH TRIM58 TRIM60 TRIM61 TRIM62 TRIM63 TRIML1 TRIML2 TRIT1 TRMT10A TRMT13 TRNAU1AP TRNP1 TRPC3 TSLIG1 TSPAN1 TSPAN5 TSSK3 TTC22 TTC34 TTC39A TTC4 TTLL10 TTLL7 TUSC1 TUT4 TWIST1 TWIST2 TXLNA TXNDC12 TYW3 UBE2D3 UBE2J2 UBE2U UBE4B UBIAD1 UBR4 UBXN10 UBXN11 UFSP2 UGT8 UNC5C UQCRH UQCRHL UROD USP1 USP24 USP33 USP48 USP53 UTP11 UTS2 VAMP3 VAMP5 VAV3 VAX1 VCAM1 VEGFC VMO1 VPS13D VWA1 VWA5B1 WASF2 WDR17 WDTC1 WLS WNT4 WRAP73 WWC2 XKR8 YARS1 YBX1 YIPF1 YRDC YTHDF2 ZBTB17 ZBTB40 ZBTB48 ZBTB8A ZBTB8B ZC3H12A ZC3H12D ZCCHC17 ZDHHC18 ZFP42 ZFP69 ZFP69B ZFYVE9 ZGRF1 ZIC1 ZIC4 ZIC5 ZKSCAN4 ZMPSTE24 ZMYM1 ZMYM4 ZMYM6 ZMYND12 ZNF154 ZNF208 ZNF326 ZNF362 ZNF436 ZNF479 ZNF518B ZNF573 ZNF593 ZNF644 ZNF676 ZNF683 ZNF684 ZNF691 ZNF728 ZNF729 ZNHIT6 ZP4 ZPBP2 ZRANB2 ZSCAN18 ZSCAN20 ZSWIM5 ZYG11A ZYG11B ZZZ3
